Gene lists read by software from the paper's tables and supplementary files (Rummagene). Names were converted to human gene symbols, whatever the organism studied; row order is not kept.

Genes (5): PI3, SERPINB1, CHRM3, CHRM2, CHRM4
Column: fpsyg-13-911462.nxml--Variables
Caption: The exploratory factor analysis results in **Table 2**  Validity and reliability of study variablesKnowledgeKL2Health motivationHM2HM3HM4Purchase intentionPI2PI3

Paper: PMC9201214
